Paper: PMC7979814
Gene lists read by software from the paper's tables and supplementary files (Rummagene). Names were converted to human gene symbols, whatever the organism studied; row order is not kept.

Column: 41467_2021_21770_MOESM3_ESM.xlsx-1_drug_to_protein-node_2_name
Caption: We map drugs to their protein targets using DrugBank30 and the Drug Repurposing Hub3**1**  Supplementary Data 1
Genes (1952): A1BG, A2M, AADAT, AAK1, AASS, ABAT, ABCA1, ABCB1, ABCB11, ABCB5, ABCC1, ABCC2, ABCC8, ABCC9, ABCG2, ABL1, ABL2, ACAA1, ACAA2, ACACA, ACACB, ACADS, ACADSB, ACAT1, ACE, ACE2, ACHE, ACKR3, ACP1, ACP3, ACSL1, ACSL3, ACSL4, ACSS1, ACSS2, ACTA1, ACVR1, ACVR1B, ACY1, ACY3, ADA, ADCY1, ADCY2, ADCY5, ADH1A, ADH1B, ADH1C, ADH4, ADH5, ADH7, ADK, ADORA1, ADORA2A, ADORA2B, ADORA3, ADRA1A, ADRA1B, ADRA1D, ADRA2A, ADRA2B, ADRA2C, ADRB1, ADRB2, ADRB3, ADSS1, ADSS2, AGER, AGT, AGTR1, AGTR2, AGXT, AGXT2, AHR, AHSG, AHSP, AKR1B1, AKR1B10, AKR1C1, AKR1C2, AKR1C3, AKR1C4, AKR1D1, AKT1, ALAS1, ALAS2, ALB, ALDH18A1, ALDH1A1, ALDH1A2, ALDH1A3, ALDH1B1, ALDH2, ALDH3A1, ALDH3A2, ALDH3B1, ALDH3B2, ALDH4A1, ALDH5A1, ALDH6A1, ALDH7A1, ALDH9A1, ALDOA, ALK, ALKBH2, ALKBH3, ALOX15, ALOX5, ALPG, AMD1, AMN, AMT, AMY2A, ANG, ANO1, ANPEP, ANXA1, ANXA2, AOC1, AOC3, AOX1, APCS, APEX1, APLP1, APLP2, APOA1, APOA2, APOA4, APOD, APOE, APOL1, APP, APRT, AQP1, AR, ARF1, ARG1, ARG2, AS3MT, ASGR2, ASIC1, ASIC2, ASIC3, ASL, ASMT, ASNS, ASPA, ASPH, ASRGL1, ASS1, ATF1, ATF2, ATF3, ATF4, ATF5, ATF6, ATF7, ATIC, ATM, ATOX1, ATP1A1, ATP1A2, ATP1A3, ATP1A4, ATP1B1, ATP1B2, ATP1B3, ATP2C1, ATP4A, ATP4B, ATP5F1A, ATP5F1B, ATP5F1C, ATP5F1D, ATP6V1A, ATP6V1B2, AURKA, AURKB, AURKC, AVPR1A, AVPR1B, AVPR2, AXL, AZIN2, B2M, B4GALT1, B4GALT2, B4GALT3, B4GALT4, BAAT, BBOX1, BCAT1, BCAT2, BCHE, BCL2, BCL2L1, BCR, BDH1, BDKRB1, BDKRB2, BDNF, BECN1, BGLAP, BHMT, BIRC5, BLK, BLVRA, BLVRB, BMP2K, BMPR1B, BMPR2, BMX, BRAF, BRCC3, BST1, BTK, C1QA, C1QB, C1QBP, C1QC, C1R, C1S, C3, C4A, C4BPA, C4BPB, C5, C8A, C8B, C8G, CA1, CA10, CA11, CA12, CA14, CA2, CA3, CA4, CA5A, CA5B, CA6, CA8, CA9, CACNA1A, CACNA1B, CACNA1C, CACNA1D, CACNA1E, CACNA1F, CACNA1G, CACNA1H, CACNA1I, CACNA1S, CACNA2D1, CACNA2D2, CACNA2D3, CACNB1, CACNB2, CACNB3, CACNB4, CACNG1, CACNG2, CACNG3, CACNG4, CACNG5, CAD, CALCR, CALM1, CALR, CALY, CAMK1, CAMK1D, CAMK1G, CAMK2A, CAMK2B, CAMK2D, CAMK2G, CAMKK1, CAMKK2, CAMLG, CANT1, CANX, CARS1, CARS2, CARTPT, CASK, CASP1, CASP3, CASR, CATSPER1, CATSPER2, CATSPER4, CBR1, CBS, CCKAR, CCL2, CCN3, CCND1, CCS, CD163, CD2, CD247, CD274, CD33, CD38, CD3D, CD3E, CD3G, CD44, CD52, CD55, CD80, CD86, CDC42BPG, CDH5, CDK1, CDK15, CDK16, CDK17, CDK2, CDK4, CDKL1, CDKL2, CDKN1A, CDO1, CELA1, CES1, CFB, CFH, CFI, CFTR, CHD1, CHEK1, CHEK2, CHRM1, CHRM2, CHRM3, CHRM4, CHRM5, CHRNA1, CHRNA2, CHRNA3, CHRNA4, CHRNA5, CHRNA6, CHRNA7, CHRNA9, CHRNB1, CHRNB2, CHRNB3, CHRNB4, CHRND, CHRNE, CHRNG, CHUK, CILK1, CIT, CKB, CKM, CKMT1B, CKMT2, CKS1B, CLASP1, CLCN1, CLCN2, CLCNKA, CLEC14A, CLEC3B, CLK1, CLK2, CLK3, CLK4, CLU, CMA1, CMPK1, CMTR1, CNOT6, CNR1, CNR2, COL1A1, COL1A2, COL2A1, COL3A1, COMT, COQ8A, COX4I1, COX5A, COX5B, COX6A2, COX6B1, COX6C, COX7A1, COX7B, COX7C, COX8A, COXFA4, COXFA4L2, CP, CPB1, CPE, CPN1, CPN2, CPNE1, CPS1, CPT1A, CPT2, CRAT, CRBN, CREB1, CRH, CRHR1, CROT, CRYZ, CS, CSAD, CSF1, CSF1R, CSF2RA, CSF2RB, CSF3R, CSK, CSN3, CSNK1A1, CSNK2A1, CSNK2A2, CSTB, CTDSP1, CTH, CTNNB1, CTPS1, CTRB1, CTSA, CTSD, CTSF, CTSK, CTSL, CTSS, CUBN, CXCR1, CXCR4, CYB5A, CYB5R3, CYBA, CYBB, CYCS, CYP11A1, CYP11B1, CYP11B2, CYP17A1, CYP19A1, CYP1A1, CYP1A2, CYP21A2, CYP26A1, CYP26B1, CYP2A13, CYP2A6, CYP2B6, CYP2C18, CYP2C19, CYP2C8, CYP2C9, CYP2D6, CYP2E1, CYP2J2, CYP3A4, CYP3A5, CYP3A7, CYP4A11, CYP51A1, CYSLTR1, CYSLTR2, DAGLA, DAGLB, DAO, DAPK1, DAPK2, DAPK3, DARS1, DARS2, DBH, DCD, DCK, DCLK1, DCLK2, DCLK3, DCN, DDAH1, DDAH2, DDC, DDR1, DDR2, DGAT2, DGKA, DHCR7, DHFR, DHODH, DHRS3, DHRS4, DLAT, DLD, DMD, DNMT1, DNMT3A, DNPEP, DPEP1, DPP4, DPYD, DRD1, DRD2, DRD3, DRD4, DSP, DYRK1A, DYRK1B, EARS2, EBP, ECHS1, EDNRA, EDNRB, EEF1A1, EGF, EGFR, EGLN1, EGLN2, EGLN3, EHHADH, EIF2AK1, EIF2AK2, EIF2AK4, ELANE, ELN, ELOVL4, ENO1, ENPEP, ENPP1, EPHA1, EPHA10, EPHA2, EPHA3, EPHA4, EPHA5, EPHA6, EPHA7, EPHA8, EPHB1, EPHB2, EPHB3, EPHB4, EPHB6, EPOR, EPRS1, EPX, ERBB2, ERBB3, ERBB4, ERN1, ESD, ESR1, ESR2, ESRRA, ESRRB, ESRRG, F10, F11, F12, F13A1, F13B, F2, F2R, F3, F5, F7, F8, F9, FAAH, FABP2, FABP4, FADS1, FADS2, FARS2, FARSA, FARSB, FASN, FBP1, FCER1A, FCGR1A, FCGR2A, FCGR2B, FCGR2C, FCGR3A, FCGR3B, FDPS, FDX1, FECH, FEN1, FER, FES, FFAR1, FGA, FGB, FGF1, FGF13, FGF19, FGF2, FGF4, FGFR1, FGFR2, FGFR3, FGFR4, FGG, FGR, FKBP1A, FLT1, FLT3, FLT4, FN1, FOLH1, FOLR1, FOLR2, FOLR3, FOS, FOXM1, FPGS, FPR1, FRK, FSHR, FTCD, FTH1, FTL, FURIN, FXN, FXYD2, FYN, G6PD, GAA, GABBR1, GABBR2, GABRA1, GABRA2, GABRA3, GABRA4, GABRA5, GABRA6, GABRB1, GABRB3, GABRD, GABRE, GABRG1, GABRG3, GABRR1, GABRR2, GAD1, GAD2, GAK, GAMT, GANAB, GANC, GAPDH, GAPDHS, GART, GATB, GATM, GBA1, GC, GCAT, GCGR, GCLC, GCLM, GCSH, GDNF, GFUS, GGCX, GGPS1, GGT1, GHR, GHRHR, GJA1, GKN1, GLDC, GLO1, GLP1R, GLP2R, GLRA2, GLRA3, GLRB, GLRX, GLRX2, GLS, GLS2, GLTP, GLUD1, GLUD2, GLUL, GLYAT, GM2A, GMPS, GNMT, GNRHR, GOT1, GOT2, GPD1, GPR143, GPR18, GPR35, GPR55, GPRC5A, GPT, GPT2, GPX1, GPX2, GPX3, GPX4, GPX6, GPX7, GPX8, GRIA1, GRIA2, GRIA3, GRIA4, GRID1, GRID2, GRIK1, GRIK2, GRIK3, GRIK4, GRIK5, GRIN1, GRIN2B, GRIN2C, GRIN2D, GRIN3A, GRIN3B, GRM1, GRM4, GRM5, GRM7, GRM8, GSK3A, GSK3B, GSN, GSR, GSS, GSTA1, GSTA2, GSTA3, GSTA4, GSTA5, GSTK1, GSTM1, GSTM2, GSTM3, GSTM4, GSTM5, GSTO1, GSTO2, GSTP1, GSTT1, GSTZ1, GUCY1A1, GUCY1A2, GUCY1B1, GUCY2C, H6PD, HABP2, HABP4, HADH, HADHA, HAGH, HAL, HAPLN1, HAPLN3, HARS1, HBA2, HBB, HCAR1, HCK, HCN1, HCN2, HCN3, HCN4, HCRTR1, HCRTR2, HDAC1, HDAC10, HDAC11, HDAC2, HDAC3, HDAC4, HDAC5, HDAC6, HDAC7, HDAC8, HDAC9, HDC, HGF, HGS, HIBADH, HIBCH, HIF1A, HINT1, HIPK2, HIPK3, HLA-DQA2, HLA-DQB1, HLCS, HM13, HMGCR, HMMR, HMOX1, HMOX2, HNF4A, HOXA10, HPD, HPGD, HPGDS, HPN, HPR, HPRT1, HRH1, HRH2, HRH3, HRH4, HRNR, HS3ST3A1, HSD11B1, HSD11B2, HSD17B1, HSD17B10, HSD17B2, HSD17B3, HSD17B4, HSD17B6, HSD17B7, HSD17B8, HSD3B1, HSD3B2, HSP90AA1, HSP90AB1, HSP90B1, HSPA5, HSPA8, HSPG2, HTR1A, HTR1B, HTR1D, HTR1E, HTR1F, HTR2A, HTR2B, HTR2C, HTR3A, HTR3C, HTR3D, HTR3E, HTR4, HTR6, HTR7, IARS1, IARS2, ICAM1, IDE, IDH3A, IDH3B, IDH3G, IDO1, IFNAR1, IFNAR2, IFNG, IFNGR1, IFNGR2, IGF1R, IGF2R, IGFALS, IGFBP3, IGFBP7, IGSF10, IKBKB, IKBKE, IL11RA, IL12B, IL15, IL17A, IL1A, IL1B, IL1R1, IL1RN, IL2, IL23A, IL2RA, IL2RB, IL2RG, IL3, IL3RA, IL4R, IL5, IL5RA, IL6, IL6R, IMPA1, IMPA2, IMPDH1, IMPDH2, INS, INSR, INSRR, IRAK1, IRAK3, IRAK4, ISYNA1, ITGA2B, ITGA4, ITGA5, ITGAL, ITGB2, ITGB3, ITGB7, ITIH1, ITIH2, ITIH3, ITIH4, ITK, ITPA, ITPR1, ITPR2, ITPR3, JAK1, JAK2, JAK3, JCHAIN, JDP2, JUN, JUP, KARS1, KCNA1, KCNA10, KCNA2, KCNA3, KCNA4, KCNA5, KCNA6, KCNB1, KCNB2, KCNC1, KCNC2, KCNC3, KCNC4, KCND1, KCND2, KCND3, KCNE1, KCNF1, KCNG1, KCNG2, KCNG3, KCNG4, KCNH1, KCNH2, KCNH5, KCNH7, KCNH8, KCNJ1, KCNJ10, KCNJ11, KCNJ12, KCNJ13, KCNJ15, KCNJ3, KCNJ4, KCNJ5, KCNJ6, KCNJ8, KCNJ9, KCNK1, KCNK10, KCNK3, KCNK4, KCNK9, KCNMA1, KCNMB1, KCNMB2, KCNN1, KCNN2, KCNN3, KCNN4, KCNQ1, KCNQ2, KCNQ3, KCNQ4, KCNQ5, KCNS2, KCNS3, KCNV1, KCNV2, KCTD12, KCTD16, KCTD8, KDM1A, KDM5D, KDR, KEAP1, KHSRP, KIT, KLK1, KLK3, KLKB1, KNG1, KRT1, KRT10, KRT12, KRT14, KRT16, KRT2, KRT5, KRT6A, KRT8, KRT9, KYAT1, KYAT3, KYNU, L1CAM, LATS1, LAYN, LCK, LCN1, LCT, LDHA, LDHAL6A, LDHAL6B, LDHB, LDHC, LDLR, LEF1, LEPR, LGALS3, LGSN, LHCGR, LIG1, LIG3, LIMK1, LIMK2, LIPF, LMAN1, LPA, LPL, LRAT, LRIG1, LRP1, LRP2, LRRK2, LSM6, LTA, LTA4H, LTC4S, LTF, LTK, LY96, LYN, LYZ, MAEA, MAOA, MAOB, MAP1A, MAP2, MAP2K1, MAP2K2, MAP2K3, MAP2K5, MAP2K6, MAP3K1, MAP3K10, MAP3K11, MAP3K12, MAP3K13, MAP3K15, MAP3K19, MAP3K2, MAP3K3, MAP3K4, MAP3K6, MAP3K9, MAP4, MAP4K1, MAP4K2, MAP4K3, MAP4K4, MAP4K5, MAPK1, MAPK10, MAPK11, MAPK13, MAPK14, MAPK15, MAPK3, MAPK4, MAPK7, MAPK8IP1, MAPK9, MAPKAPK5, MAPT, MARK1, MARK2, MARK3, MARK4, MAST1, MAT1A, MAT2A, MATK, MC1R, MCCC1, MCCC2, MCFD2, MCHR1, MCL1, MDH1, MDH2, MDM2, ME2, MELK, MERTK, METAP1, METAP2, MGAM, MGMT, MGST1, MGST2, MGST3, MIF, MINK1, MKNK1, MKNK2, MLNR, MMAA, MMAB, MMACHC, MME, MMP12, MMP2, MMP25, MMP8, MMP9, MMUT, MOCOS, MPG, MPL, MPO, MRGPRX1, MS4A1, MS4A2, MSMO1, MST1R, MT-ATP6, MT-CO1, MT-CO2, MT-CO3, MT-ND1, MT-ND2, MT-ND3, MT-ND4, MT-ND4L, MT-ND5, MT-ND6, MT1A, MT2A, MT3, MTAP, MTHFD1, MTHFD2, MTHFR, MTNR1A, MTNR1B, MTOR, MTR, MTRR, MTTP, MUC2, MUSK, MYLK, MYLK2, MYLK3, MYLK4, MYO3A, NADSYN1, NAGA, NAGK, NAGLU, NAGPA, NAGS, NALCN, NARS1, NARS2, NCAN, NCF1, NCF2, NCF4, NCOA2, NDUFA1, NDUFA10, NDUFA11, NDUFA12, NDUFA13, NDUFA2, NDUFA3, NDUFA5, NDUFA6, NDUFA7, NDUFA8, NDUFA9, NDUFAB1, NDUFB1, NDUFB10, NDUFB2, NDUFB3, NDUFB4, NDUFB5, NDUFB6, NDUFB7, NDUFB8, NDUFB9, NDUFC1, NDUFC2, NDUFS1, NDUFS2, NDUFS3, NDUFS4, NDUFS5, NDUFS6, NDUFS7, NDUFS8, NDUFV1, NDUFV2, NDUFV3, NEIL1, NEIL2, NEK1, NEK11, NEK2, NEK3, NEK4, NEK5, NEK9, NFATC1, NFKB1, NFKB2, NFKBIA, NFS1, NGF, NID1, NIM1K, NISCH, NME1, NNMT, NNT, NOLC1, NOMO1, NOS1, NOS2, NOS3, NOX1, NPC1L1, NPPB, NPR1, NPR2, NPR3, NPY2R, NQO1, NQO2, NR0B1, NR1H2, NR1H3, NR1H4, NR1I2, NR2C2, NR3C1, NRP1, NSDHL, NT5C2, NT5E, NTRK1, NTRK2, NTRK3, NTSR2, NUAK1, NUAK2, OAT, OAZ1, OAZ2, OAZ3, OBP2A, ODC1, OGA, OGDH, OGFOD1, OGFOD2, OPLAH, OPRD1, OPRK1, OPRL1, OPRM1, ORM1, ORM2, OTC, OXCT1, OXCT2, OXSR1, OXT, OXTR, P2RX4, P3H1, P3H2, P4HA1, P4HA2, P4HB, P4HTM, PADI1, PADI3, PADI4, PAEP, PAH, PAICS, PAK1, PAK2, PAK3, PAK4, PAK5, PAK6, PAM, PANX1, PAPSS1, PARP1, PARP2, PARP3, PC, PCCA, PCCB, PCDHA4, PCNA, PCSK1, PCSK2, PCSK9, PCTP, PCYT1A, PCYT1B, PDCD1, PDCD6, PDE10A, PDE11A, PDE1B, PDE1C, PDE2A, PDE3A, PDE3B, PDE4A, PDE4B, PDE4C, PDE4D, PDE5A, PDE6A, PDE6B, PDE6C, PDE6D, PDE6G, PDE6H, PDE7A, PDE7B, PDE8A, PDE8B, PDE9A, PDGFRA, PDGFRB, PDHA1, PDHA2, PDHB, PDIA3, PDK4, PDPK1, PDXDC1, PDXK, PDXP, PECR, PF4, PFAS, PGD, PGF, PGR, PGRMC1, PHB2, PHGDH, PHKG1, PHOSPHO1, PHYH, PHYKPL, PI4K2A, PI4K2B, PI4KB, PIK3C2B, PIK3CA, PIK3CB, PIK3CD, PIK3CG, PIK3R1, PIK3R2, PIK3R3, PIM1, PIM3, PIP4K2B, PIP4K2C, PIPOX, PKD2L1, PKLR, PKM, PKMYT1, PKN1, PKN2, PLA2G1B, PLA2G2A, PLA2G2D, PLA2G2E, PLA2G4A, PLAT, PLAU, PLAUR, PLD1, PLD2, PLEKHA1, PLG, PLIN3, PLK1, PLK2, PLK3, PLK4, PLOD1, PLOD2, PLOD3, PML, PNLIP, PNP, PNPO, POLA1, POLA2, POLB, POLD1, POLE, POLE2, POLE3, POLE4, POLR2A, POMC, PON1, PPARA, PPARD, PPARG, PPAT, PPIA, PPIF, PPP2CA, PPP2CB, PPP3CA, PPP3R2, PPY, PRDX1, PRDX5, PRG2, PRKAA1, PRKAA2, PRKAB1, PRKAB2, PRKACA, PRKACB, PRKAG1, PRKAG2, PRKAG3, PRKCA, PRKCB, PRKCD, PRKCE, PRKCG, PRKCI, PRKCQ, PRKCZ, PRKD1, PRKD2, PRKDC, PRKG2, PRLR, PRNP, PROC, PROCR, PROS1, PROZ, PRP4K, PRSS1, PSAT1, PSG5, PSMA1, PSMA2, PSMA3, PSMA4, PSMA5, PSMA6, PSMA7, PSMA8, PSMB1, PSMB10, PSMB2, PSMB3, PSMB4, PSMB5, PSMB6, PSMB7, PSMB8, PSMB9, PSMD1, PSMD2, PSPH, PTAFR, PTGDR, PTGDR2, PTGER2, PTGER3, PTGER4, PTGFR, PTGIR, PTGIS, PTGR2, PTGS1, PTGS2, PTH1R, PTH2R, PTK2, PTK2B, PTK6, PTPN1, PTPN4, PTPRE, PTPRS, PYCR1, PYCR2, PYGB, PYGL, PYGM, PZP, QDPR, QPRT, RAB9A, RAC1, RAC2, RAF1, RAMP1, RAMP2, RAMP3, RARA, RARB, RARG, RB1, RBP1, RBP3, RBP4, RCAN1, RDH11, RDH12, RDH13, RDH14, RDH5, RDH8, RELA, REN, RENBP, RET, RETSAT, RHO, RHOB, RIC3, RIDA, RIOK1, RIOK2, RIOK3, RIPK1, RIPK2, RIPK4, RLBP1, RNASE1, RNASE3, ROCK1, ROCK2, RORB, ROS1, RPL3, RPS6KA1, RPS6KA3, RPS6KA6, RRM1, RRM2, RRM2B, RTCB, RXRA, RXRB, RXRG, RYR1, RYR2, RYR3, S100A1, S100A12, S100A13, S100A2, S100A4, S100A7, S100A8, S100A9, S100B, S100P, S1PR1, S1PR5, SBK1, SCLY, SCN10A, SCN1A, SCN1B, SCN2A, SCN2B, SCN3A, SCN3B, SCN4A, SCN4B, SCN5A, SCN8A, SCNN1D, SCNN1G, SDC2, SDHA, SDHB, SDHC, SDHD, SDS, SDSL, SEC14L2, SEC14L3, SEC14L4, SELE, SELENOP, SELP, SEMG1, SEPSECS, SERPINA1, SERPINA3, SERPINA4, SERPINA5, SERPINA6, SERPINB2, SERPINB6, SERPINB9, SERPINC1, SERPIND1, SERPINE1, SERPINF2, SFRP4, SGK3, SGPL1, SH2B3, SH3D19, SHBG, SHMT1, SHMT2, SI, SIGMAR1, SIK1, SIK2, SIK3, SIRT5, SIVA1, SLAMF7, SLC10A1, SLC12A1, SLC12A2, SLC12A4, SLC12A5, SLC12A6, SLC12A7, SLC13A2, SLC13A3, SLC15A1, SLC15A2, SLC16A1, SLC16A2, SLC16A3, SLC16A4, SLC16A5, SLC16A6, SLC16A7, SLC16A8, SLC18A1, SLC18A2, SLC19A1, SLC19A2, SLC19A3, SLC1A1, SLC1A2, SLC1A3, SLC1A5, SLC1A6, SLC1A7, SLC22A11, SLC22A12, SLC22A4, SLC22A5, SLC22A6, SLC22A8, SLC23A1, SLC25A10, SLC25A12, SLC25A13, SLC25A15, SLC25A18, SLC25A2, SLC25A20, SLC25A21, SLC25A22, SLC25A29, SLC25A4, SLC25A5, SLC25A6, SLC29A1, SLC29A2, SLC2A1, SLC2A2, SLC32A1, SLC36A1, SLC37A4, SLC38A3, SLC3A1, SLC46A1, SLC47A1, SLC52A2, SLC5A1, SLC5A2, SLC5A5, SLC5A6, SLC5A8, SLC6A1, SLC6A2, SLC6A3, SLC6A4, SLC6A5, SLC6A8, SLC6A9, SLC7A1, SLC7A11, SLC7A2, SLC7A3, SLC7A8, SLC7A9, SLC8A1, SLC9A1, SLCO1A2, SLCO1B1, SLCO1B3, SLCO1C1, SLCO2B1, SLK, SMO, SMOX, SMPD1, SMS, SNAP25, SNCA, SNRK, SOAT1, SOAT2, SOD1, SORD, SPTLC1, SPTLC2, SPTLC3, SQLE, SRC, SRD5A1, SRD5A2, SRD5A3, SRMS, SRPK2, SRR, SST, SSTR2, SSTR4, ST14, STAB2, STAT3, STAT5B, STK10, STK16, STK17A, STK17B, STK24, STK26, STK3, STK32A, STK33, STK35, STK36, STK38, STK38L, STK39, STK4, STMN4, SUCLA2, SUCLG1, SUCLG2, SUCNR1, SULT1E1, SULT2A1, SULT2B1, SYK, SYT2, SYTL4, TACR1, TAOK1, TAOK2, TAOK3, TAS1R2, TAT, TBK1, TBXA2R, TBXAS1, TCN1, TEC, TEK, TESK1, TF, TFF1, TFPI, TFRC, TGFB1, TGFBR1, TGFBR2, TH, THBD, THNSL1, THRA, THRB, TIE1, TINAGL1, TK2, TLK1, TLK2, TLR4, TLR7, TLR8, TLR9, TMLHE, TNF, TNFAIP6, TNFRSF1B, TNFRSF8, TNFSF13B, TNIK, TNK1, TNK2, TNNC1, TNNC2, TNNI3, TNNI3K, TOP1, TOP1MT, TOP2A, TOP2B, TP53, TP73, TPH1, TPH2, TPI1, TPK1, TPMT, TPO, TPSAB1, TRDMT1, TRHR, TRPA1, TRPC5, TRPM2, TRPM3, TRPM4, TRPM8, TRPV1, TRPV2, TRPV3, TRPV5, TSHR, TSPO, TSSK1B, TTK, TTLL3, TTR, TUBA1A, TUBA1B, TUBA1C, TUBA3C, TUBA3D, TUBA3E, TUBA4A, TUBB, TUBB1, TUBB2A, TUBB2B, TUBB3, TUBB4A, TUBB4B, TUBB6, TUBB8, TUBD1, TUBE1, TUBG1, TUFM, TXK, TXNDC12, TXNRD1, TYK2, TYMP, TYMS, TYR, TYRO3, UCK2, UGCG, UGDH, UGT1A1, UGT1A6, UGT1A9, UGT3A1, ULK1, ULK2, ULK3, UTRN, VAMP1, VAMP2, VARS1, VCAM1, VCAN, VDR, VEGFA, VEGFB, VKORC1, VKORC1L1, VLDLR, VTN, VWF, WARS1, WARS2, WEE1, XDH, XIAP, YARS1, YES1, ZACN, ZAP70

Column: 41467_2021_21770_MOESM11_ESM.xlsx-9_pharmgkb_df-gene_name
Caption: part of an FDA-approved treatment. Ultimately, we obtain 1,223 drug–disease–gene triplets with 201 drugs, **9**  Supplementary Data 9
Genes (450): ABCA1, ABCB1, ABCB5, ABCC1, ABCC2, ABCC3, ABCC4, ABCC9, ABCG2, ABCG8, ACE, ACE2, ACHE, ACSS2, ACY3, ADAMTS1, ADCY1, ADCY2, ADD1, ADGRL3, ADH1C, ADIPOQ, ADM, ADORA2A, ADRA1D, ADRA2A, ADRB1, ADRB2, ADRB3, AGTR1, AGXT, AKR1C3, AKT1, ALDH1A1, ALDH1A2, ALDH1L1, ALOX5, AMHR2, AMPD1, ANKS1B, AOX1, APOA1, APOA5, APOB, APOE, ARHGAP12, ARHGEF28, ARSA, ASIC2, ATG16L1, ATIC, ATP10A, ATP5F1E, BARD1, BCHE, BCL2, BDKRB1, BDKRB2, BDNF, BMP5, C11orf65, C8orf34, CA10, CACNA1C, CACNG2, CAPN10, CASP7, CBR1, CBR3, CCL2, CCND1, CCNK, CD33, CD58, CD84, CDA, CDH23, CDK4, CES1, CETP, CFTR, CHAT, CHRNA7, CHURC1, CLOCK, CMPK1, CMTM8, COL1A1, COL22A1, COL26A1, COMT, CORO7, CRHR1, CRHR2, CRY1, CSNK2A3, CTNNB1, CUX2, CXCL10, CXCL12, CXCL8, CYBA, CYP11B2, CYP19A1, CYP1A1, CYP1A2, CYP1B1, CYP24A1, CYP2A6, CYP2B6, CYP2C19, CYP2C8, CYP2C9, CYP2D6, CYP2E1, CYP3A4, CYP3A5, CYP4F2, DBH, DCBLD1, DCK, DHFR, DHODH, DOT1L, DPYD, DPYS, DRD1, DRD2, DRD3, DSCAM, DTNBP1, DUSP12, E2F7, EGFR, EIF2AK4, ELP5, ENOSF1, EPHA5, EPHX1, EPHX2, EPM2A, ERBB2, ERBB3, ERCC1, ERCC2, ERICH3, ESR1, ESR2, ESYT2, ETFDH, FAAH, FABP1, FAM177A1, FAM178B, FARP2, FCER1A, FCGR2A, FCGR3A, FCN2, FGF13, FGFR4, FHIT, FKBP5, FLT3, FLT4, FMO5, FNTB, FOLR3, FOXO1, FOXP3, FPGS, FSHR, FTO, FXR2, G6PD, GABRA1, GABRA6, GAL, GALNT2, GAPVD1, GATM, GCG, GDNF, GET1, GGCX, GGH, GIPR, GLCCI1, GLDC, GLP1R, GNB3, GNL3, GRAMD1B, GRIA3, GRIN2B, GRK4, GRK5, GRM3, GSK3B, GSTA1, GSTM1, GSTM3, GSTP1, GSTT1, HFE, HLA-A, HLA-B, HLA-C, HLA-DRB1, HLA-DRB3, HLA-E, HLA-G, HMGCR, HMGCS2, HMMR, HNF4A, HOMER1, HRH3, HRH4, HSPA1L, HTR1A, HTR1B, HTR2A, HTR2C, HTR3A, IDO1, IFNL3, IGF2BP2, IGFBP3, IL13, IL18, IL1A, IL1B, IL6, INSR, INVS, IRF6, IRS1, ITGA2, ITGB3, ITIH3, ITPA, KCNIP1, KCNJ1, KCNJ11, KCNQ1, KDR, KIF6, KLRC1, KLRD1, LDLR, LEP, LEPR, LGR5, LIG3, LPIN1, LPL, LRRC15, LTA4H, LTC4S, MAD1L1, MAP3K1, MAP4K4, MC4R, MDGA2, MDM4, MGAT4A, MICB, MIEF2, MLLT3, MMP3, MTHFR, MTR, MUTYH, MYLIP, NBEA, NCF4, NCOA1, NEDD4L, NELFCD, NEUROD1, NFIB, NOS1, NOS1AP, NOS3, NPHS1, NPPA, NQO1, NQO2, NR1D1, NR1H3, NR1I2, NRAS, NRXN1, NT5C3A, NTRK2, OPCML, OPRD1, OPRK1, OPRM1, P2RY1, PAPLN, PAX4, PCDHA4, PDIA2, PEAR1, PEBP4, PERP, PIGB, PIGM, PIK3CA, PIK3R2, PLA2G4A, PLCD3, PLEKHH2, PMCH, POLR2A, PON1, POR, PPARA, PPARG, PPP2R5D, PRCP, PRDX4, PRKCA, PRORP, PROX1, PRPF31, PTGFR, PTGS1, PTGS2, PTPRC, PTPRD, PTPRM, PURA, RABEP1, RAC2, RAD52, RARS1, RBX1, REEP5, REV1, REV3L, RFK, RGS4, RHOA, RIPOR2, RNASE3, RNF8, RORA, RRAS2, RRM1, RRM2, RRM2B, RRP7A, SACM1L, SCAP, SCARB1, SCN1A, SCN2A, SELE, SEMA3C, SENP3, SERPINE1, SH2B1, SHMT1, SKIC3, SLC14A2, SLC16A5, SLC19A1, SLC22A1, SLC22A11, SLC22A12, SLC22A16, SLC22A4, SLC22A5, SLC25A31, SLC26A9, SLC29A1, SLC29A3, SLC2A2, SLC30A8, SLC38A1, SLC47A1, SLC6A2, SLC6A3, SLC6A4, SLC6A5, SLCO1A2, SLCO1B1, SLCO1B3, SLCO1C1, SLCO2B1, SOD2, SOX10, SP1, SPSB2, SRP19, STAT3, STAT4, SULT2B1, SV2C, TBC1D1, TCF7L2, TEX10, TF, TGFB1, TLR4, TLR7, TMEM167A, TNF, TNFRSF11B, TNFRSF1A, TNFRSF1B, TOP2A, TP53, TP53AIP1, TPH1, TPH2, TPMT, TRAF1, TRIB3, TSPAN5, TUBB1, TYMS, UBE2I, UGT1A1, UGT1A10, UGT1A4, UGT1A6, UGT1A9, UGT2B7, ULK3, VASP, VDR, VEGFA, VKORC1, WNK1, WNT5B, XPC, XRCC1, XRCC4, XRCC5, YEATS4, ZDHHC7, ZMAT4, ZNF385D, ZNF423, ZNF697, ZNF804A
